Paper: PMC11540846
Gene lists read by software from the paper's tables and supplementary files (Rummagene). Names were converted to human gene symbols, whatever the organism studied; row order is not kept.

Column: 41586_2024_8107_MOESM3_ESM.xlsx-Table_S2-Oncogene
Genes (81): FGFR3, DDR2, CTNNB1, NFATC2, BIRC3, KDR, PPM1D, KIT, TBL1XR1, TFEB, PIK3CA, FLT3, MYCN, RSPO3, LPP, ZNF521, BCL11A, CDK6, RAD21, ETV5, CCND1, IDH2, IKBKB, FOXA1, NSD2, TERT, UBR5, MAP3K13, TP63, RARA, IKZF3, CD79B, NSD3, HMGA2, DDX5, HEY1, SOX2, NRAS, PIM1, EGFR, GNAS, ERBB2, KRAS, JUN, FGFR2, TBX3, MDM2, FOXO3, MECOM, FGFR1, MSI2, NTRK3, BCL6, NKX2-1, IL7R, DDIT3, PDGFRA, RAF1, CCND3, HLF, CCNE1, FCGR2B, PDCD1LG2, MYCL, FLI1, DEK, SALL4, MYB, PRKAR1A, MDM4, STAT6, KAT6A, PIK3CB, PSIP1, CDK4, ESR1, MET, PLAG1, MYC, CCND2, WT1

Column: 41586_2024_8107_MOESM3_ESM.xlsx-Table_S4-Gene
Genes (46): MSI2, PPM1D, RARA, PDGFRA, CDK4, UBR5, GNAS, TERT, KDR, MDM2, CD79B, MET, HEY1, KRAS, ERBB2, FGFR1, CCND2, BIRC3, JUN, MECOM, HLF, KIT, CCND3, DDX5, SOX2, MYCL, EGFR, FLT3, CDK6, PIK3CA, CCNE1, DDIT3, IKZF3, NSD3, MDM4, TBL1XR1, FGFR2, TFEB, IKBKB, FGFR3, KAT6A, PLAG1, MYC, HMGA2, MYCN, CCND1

Column: 41586_2024_8107_MOESM3_ESM.xlsx-Table_S6-Gene
Genes (376): ZBTB1, SIRT2, PAG1, MGST2, ADAR, SELENOS, DEFA1, VTCN1, C4BPB, CCN4, DCDC2, SYT11, S100A12, POLR3F, PENK, IL15, RABGEF1, APOA2, ADAM8, IL17A, PSMA1, CR2, LCE3B, ENPP3, APOA1, TARM1, DEFB114, PTGS2, LILRB1, SERPINF1, LYZ, KLRD1, CD40, FYN, CASP1, AMBP, KIR2DL4, IL40, LDLR, KLRC2, SLAMF9, VAV1, NLRP12, LRRC32, TRIM38, IL2, PRG2, CBLB, NOD1, CLCF1, HAMP, LRFN5, SDC4, IFNG, LITAF, IL16, TRIL, ULBP2, COL3A1, NFKBIZ, HGF, LILRB2, DEFA1B, KIR3DL1, KIR2DS2, OPTN, MERTK, SUCNR1, CNR1, PGLYRP4, CBFB, PSMB4, TWSG1, TREM2, GIT1, DCST1, FABP4, IL22RA2, LRP8, COCH, TNFRSF21, IFNB1, LILRA2, DEFA3, KIR2DS3, CNOT7, TBC1D10C, MR1, IL1B, BST2, TBK1, RPL30, PLA2G7, FOXJ1, MAPKAPK2, NPAS2, PTK2B, CXCL6, CD46, NCR1, RC3H2, TNFAIP3, AXL, LBP, ADORA2A, KIF5B, CCN3, HSP90AB1, RBM14, NOS2, LRRK2, NOS3, DEFA4, CD274, OSMR, CRK, RAC2, PTGER4, SOCS1, HLA-B, NFKBIA, UMOD, IFNA2, CD300A, C4BPA, PDE2A, CCL1, DLG1, TCIRG1, CD55, PAK1, IFNK, EXOSC6, CD22, DEFB118, RC3H1, LGALS7, PROC, MARCHF7, C9, DEFA5, CEBPA, NLRC5, SFRP1, APCS, GPNMB, DEFA6, TGFB3, LACC1, TNFRSF11A, TMBIM6, RIPK2, AP1G1, FFAR3, IL20RB, SOCS5, PGLYRP3, OTULIN, CCL13, CLC, TEK, TWIST1, GHSR, CD96, FCMR, RIPOR2, CD300LF, RIOK3, VAMP7, IL17F, UNC13D, CD2, PRDX2, NCKAP1L, PSPC1, ITGB1, IL18R1, TYROBP, GAB2, A2M, HLA-A, TNFSF4, KLRC3, TRPV4, IL33R, TRADD, MUC7, SMAD7, PBK, LGALS9B, BCL2L1, FCRL3, TRAF6, MICA, RASSF5, SLAMF1, HLA-G, BIRC2, USP29, KLRC4, LGALS3BP, LGALS2, MBL2, SOCS6, ICAM1, HMGB2, CASP4, CD177, IDO1, EMP2, HFE, FER, SAA1, CD300C, CD5L, CDC37, FFAR2, SIN3A, ZNFX1, PTPN22, PIBF1, SHH, GPR4, TGFB2, IL36R, IKBKE, C1QTNF1, ADA, IL1R1, PTGER3, MIF, CFH, ADIPOQ, ADGRF5, TXK, POLR3B, STX7, RORA, DLG5, IL12A, LILRA5, ATAD5, PGLYRP1, DHX9, HLA-F, GHRL, BMP4, ABAT, KMT5B, PRKDC, SLAMF6, MICB, ZC3H12A, CD36, CD244, GAL, DCD, GSTP1, TREM1, BPI, MDK, CR1, FERRY3, LYST, PAK2, RIPK3, AHR, COLEC11, SOCS3, IRF3, ZFP36, GPER1, ARG1, XCL1, LGALS1, PTPN1, ANXA1, SAMHD1, TTBK1, NR1H2, GLMN, CYLD, RAET1G, LILRB4, GPRC5B, KLRC1, ATG5, SERPING1, F2, IL2RA, RNF31, HCK, ZBTB7B, IFNL1, SEMG1, CR1L, PTPN2, NT5E, NOD2, ACP5, AOAH, INHBA, TNFSF18, FADD, LCE3A, YTHDF3, S100A8, KIR3DL2, ITCH, ZBP1, ULBP1, LCE3C, SMAD3, IL10, NAPEPLD, KLRK1, CYGB, BTN2A2, ILDR2, NLRP3, SFTPD, GCLC, RHBDF2, XRCC6, CD59, CD226, LAMP1, PRKG1, CNR2, PTPRC, ZPBP2, SLAMF7, ISL1, NPY5R, CSMD3, EREG, RAET1E, HTRA1, HMGB3, KMT5C, FGL1, TIPE2, SLAMF8, ADORA2B, ULBP3, PPP3CB, EMILIN2, PPARG, VAMP8, GRPR, OSM, COLEC10, PARK7, GPR17, TAFA3, SUPT6H, INS, C3, MEF2C, SETD4, ROMO1, CHGA, S100A9, RNF125, BLK, RUNX3, SEMA7A, MED1, IL4R, USP15, DDT, PRF1, IRAK3, MSH2, CD84, CDK19

Column: 41586_2024_8107_MOESM3_ESM.xlsx-Table_S7-Tumour_suppressor_gene
Genes (52): JAK1, MSH6, EP300, ZFHX3, KDM6A, CTCF, BCORL1, BRCA2, RBM10, ACVR2A, VHL, APC, STK11, CBFB, TBL1XR1, ARID1A, ATRX, BAP1, BCL9L, MAP3K1, MLH1, KMT2D, ARHGAP35, TP53, TSC1, QKI, CDKN2A, ASXL1, ETNK1, SETD2, TET2, FAT1, TBX3, RNF43, ATR, RB1, GATA3, CREBBP, CDH1, KDM5C, NCOR2, STAG2, LRP1B, TGFBR2, NF1, ARID2, PIK3R1, BAX, RPL22, KMT2C, PBRM1, PTEN

Column: 41586_2024_8107_MOESM3_ESM.xlsx-Table_S8-Gene
Genes (133): EGFR, GATA3, DAXX, TGFBR2, KMT2A, IDH2, SPOP, KDM5C, NF1, IKZF3, ARID2, HRAS, ERBB3, FGFR2, AXIN2, ARHGAP35, ARID1B, NOTCH1, PIK3R1, SETD2, RPL22, NKX2-1, KMT2C, STK11, JUN, FOXA1, FOXO3, AMER1, PDGFRA, CBFB, MAP2K4, TP53, NFE2L2, RAC1, KEAP1, TSC1, TCF7L2, SMAD3, PPARG, RNF43, LZTR1, RARA, PPM1D, SMAD4, ARID1A, ERBB2, RPL5, PIM1, TET2, CHD4, BAP1, ATM, NF2, NCOR1, MAP3K1, NRAS, H3-3A, CREBBP, ZFHX3, TBX3, HSP90AB1, PBRM1, JAK1, ERBB4, TCF3, SMARCA4, MYH9, PTPN11, SOCS1, FGFR3, KRAS, CDKN1B, BCOR, RBM10, IDH1, FBXW7, STAT3, SPEN, CTCF, ESR1, SF3B1, CDK12, BCL9, TRAF7, MSH6, HLA-A, BCL9L, RB1, PIK3CA, MYB, CDH1, TNFRSF14, BRAF, CCND1, CASP8, KDSR, ATIC, MTOR, SMAD2, COL2A1, NCOR2, ACVR2A, RUNX1, MAX, EP300, AKT1, KDM6A, ELF4, ERCC2, KIT, APC, MSH2, TCF12, ACVR1B, PPP2R1A, FUBP1, DDX3X, CIC, MLH1, CDKN2A, FUS, RHOA, PTEN, STAG2, ATRX, FOXP1, VHL, CD79B, CTNNB1, KMT2D, FAT1, POT1, B2M
